Paper: PMC7889619
Source: Rummagene, which extracts columns of genes from supplementary tables. Genes are given as human symbols even where the study used another organism, and not in the table's order.

Column: 41598_2021_83493_MOESM1_ESM.docx-3-Gene
Caption: variants from among the 59 secondary findings genes recommended by the ACMG14 (Supplementary Table **S2**)  Supplementary Tables
Genes (9): CDH23, COL11A1, DSPP, GJB2, MYO7A, OTOF, PCDH15, PJVK, SLC26A4

Column: 41598_2021_83493_MOESM1_ESM.docx-3-Gene_1
Caption: variants from among the 59 secondary findings genes recommended by the ACMG14 (Supplementary Table **S2**)  Supplementary Tables
Genes (13): GJB2, GJB3, GSDME, KCNJ10, MYO15A, MYO7A, SLC26A4, SOX10, TCOF1, TMC1, USH1G, WFS1, WHRN
